Paper: PMC11193733
Source: Rummagene, which extracts columns of genes from supplementary tables. Genes are given as human symbols even where the study used another organism, and not in the table's order.

Column: 41467_2024_49588_MOESM4_ESM.xlsx-Supplementary_Data_11-gene
Genes (269): KRTAP1-1, NCF1, FCGR2B, RFX2, FLAD1, GP6, SEC63, G6PC3, TYMS, FUT1, HBM, SUZ12, STK11, ZAN, PGAM5, GP1BA, PXDN, SLC17A5, NLRP7, TERT, CYB5R3, PNKP, RPIA, BSG, SMOC2, APOC1, PSPH, PPIP5K1, SMG1, TTLL1, PDE6B, MC1R, RPL22, DCLRE1C, HOXB8, BFSP2, HNF1A, GRIN1, HES7, TNNT1, NDUFV3, SBK3, GOLGA3, CALR3, SKIC3, KCNV2, HCN3, MRC1, DPY19L2, DNMT3L, HMX1, MBOAT7, STXBP2, SH2B1, NACA, MYT1, RNF212, COX14, MLPH, PRKCG, FSCN2, SIGLEC16, RPN1, HYDIN, COX6B1, SPI1, SLC6A18, CNR2, PKD1, RNF213, TMC6, IKBKB, DOK7, IMPA1, GCSH, NLRP12, PEX5, RHOA, BAX, IFNL3, VKORC1, TM4SF19, UGT2A1, MST1R, UGT2A2, C3, DSPP, TJP2, ETHE1, KDM2B, MUC5B, AGL, SMN1, EEF1A2, CBS, TRMT1, TPO, KLF14, KLF11, HSD11B2, ENO3, PROZ, BLOC1S3, ANKRD11, APOBEC3H, ZNF469, COL6A1, PTEN, RHCE, SLC22A1, NDUFA6, LIX1, IFITM3, SPRN, PPIA, MUSK, CANT1, AGRN, GNPTG, P2RX5, KNG1, TYK2, APOBEC1, SEMG1, SSTR5, PCCB, A4GALT, UNKL, HYAL1, ESRRA, TRAPPC10, CRYAA, ORC6, ZNF141, MAFA, DAZL, PRG4, INSL3, NPM1, KLK4, SLC27A4, PIGV, MAN1B1, PTPRC, HPD, OPRL1, SRR, KISS1R, MDK, SOHLH1, MLC1, GTF2IRD2, SLC22A12, TUBGCP6, P2RX2, F7, KISS1, GALT, NLRP2, PAPSS2, TNNI3, JAG2, PCMT1, PCBP1, CHL1, PCDHA10, U2AF1, MARVELD2, FGFRL1, USP8, TBXA2R, FLT4, CLIP2, CDH17, PDLIM3, SNTG2, ARHGEF10, GDF3, ZNF419, LMNB2, FOXN1, MOGS, SERPINF2, DEAF1, GUSB, BRAF, FGF3, SLC6A3, HMGCL, CDH15, EXTL2, ATPAF2, DRD4, KMT2C, ABCG8, LAMB1, THBS2, LBR, CASP10, ABR, APOC2, GAK, ECHS1, COL18A1, SLC29A4, GIP, CYP4F12, AXIN1, AFP, GPI, B3GAT3, CD4, FLG, BTRC, MYOT, MASP2, DMPK, NDUFAF1, LZTFL1, GPIHBP1, APOC4, ESPN, LIPN, LMF1, HCN2, CYP4F3, PTK6, UVSSA, GIPC3, TPCN2, FXN, CBR3, HBG1, ABO, LRIG2, CREB3L3, SLC27A5, CTDP1, PKN3, FCGR3A, INPP5E, PHKG2, FKBP8, KCNE1, RGPD3, ANO7, MYO9B, NOD1, VANGL1, PDPK1, EIF2B5, PDSS1, ETFB, CD247, PLTP, TRPM4, TCF3, MPG, MUC1, CLCN7, GALR1, D2HGDH, GTF2I, ALOXE3, NDUFB1, SAR1B, CHRNA4, FAT1, NPPA
